Paper: PMC10631601
Source: Rummagene, which extracts columns of genes from supplementary tables. Genes are given as human symbols even where the study used another organism, and not in the table's order.

Column: jasn-34-1823.nxml-Table_1-Antigen
Genes (7): NPHS1 CAST SYNPO SQSTM1 PODXL WT1 TRPC6
